Gene lists read by software from the paper's tables and supplementary files (Rummagene). Names were converted to human gene symbols, whatever the organism studied; row order is not kept.

Genes (5): C2, C3, C4A, C5, C6
Column: materials-14-07467.nxml--Unnamed_0
Caption: 2.8 mm, making a total of six different porosity conditions of the specimens in **Table 1**  Structure identification and dimensions with a fixed unit cell of 4 mm of the specimens tested. D: pore diameter. S: strut diameter. DPW: designed porosity of the specimenC1C2C3C4C5C6

Paper: PMC8659206
